Paper: PMC11319694
Source: Rummagene, which extracts columns of genes from supplementary tables. Genes are given as human symbols even where the study used another organism, and not in the table's order.

Column: 12672_2024_Article_1194.nxml-Table_1-Gene_name
Genes (27): ITGB8 CCDC141 HABP2 LRP1B KITLG PCDH7 SMIM5 SLC2A14 MYEOV MEGF10 TNFRSF19 GJB7 GCNT1 SEMA3D IFNK LCNL1 CUBN CBLN2 PTPRQ PYGM EYA1 LRP4 BCL2L2-PABPN1 PCSK5 FAM220A TPH1 CXCL6

Column: 12672_2024_Article_1194.nxml-Table_2-GeneSymbol
Genes (9): PHF7 PIGC HAPLN3 ATXN3 ARMC3 CCDC66 MOK LRRIQ1 CACNB2
